Gene lists read by software from the paper's tables and supplementary files (Rummagene). Names were converted to human gene symbols, whatever the organism studied; row order is not kept.

Genes (43): CSPG5, PAEP, DUOX1, RGS4, RGS11, CXCL10, TNFRSF17, OGN, PI3, PYGB, CYBB, TNFRSF13B, DKK1, SEH1L, RGS13, RGS3, HCK, ITGB2, FABP4, EBI3, CX3CR1, ISG20, CD86, FH, PENK, ANGPTL4, SYK, RARG, MSR1, OBP2A, RBP1, RGS10, ANGPT4, CXCL9, BCL10, DNAJB6, C5AR1, CXCL11, GAL, IL27RA, ESM1, PRLR, IRS2
Column: Table_1.xlsx-Table_S2-Supplementary_Table_2_A_total_of_6_published_signatures_were_retrieved_from_the_literatures
Caption: microarray datasets from the Gene Expression Omnibus (GEO: GSE13876, GSE140082, GSE30161, GSE32062, and GSE9891) (**Table S1**)  Click here for additional data file

Paper: PMC10113544
